Paper: PMC4478534
Source: Rummagene, which extracts columns of genes from supplementary tables. Genes are given as human symbols even where the study used another organism, and not in the table's order.

Column: 1035.nxml--Gene
Caption: Among them, 30 were associated with SBP (Table 1), 31 were associated with DBP (**Table 2**)  Association results for DBP-associated genes with gene-based P < 2.3×10−6FeatureNPPBMTHFRHFE—C10orf107ATP2B1SH2B3ULK3FES
Genes (28): ACAD10 ATP2B1 ATXN2 CABCOCO1 CLCN6 COX5A CPLX3 CSK CUX2 CYP1A2 FAM219B FES H1-6 H4C3 HECTD4 HFE ID1 LMAN1L MAPKAPK5 MPI MTHFR NAA25 PHETA1 PTPN11 SCAMP2 SH2B3 TRAFD1 ULK3

Column: 1035.nxml--SNP
Genes (8): ATP2B1 CABCOCO1 FES HFE MTHFR NPPB SH2B3 ULK3
